Source: Rummagene, which extracts columns of genes from supplementary tables. Genes are given as human symbols even where the study used another organism, and not in the table's order.

Genes (6): E2F8, FGF21, H1-5, HSPA6, IL1B, KLF15
Column: biol-2025-1140.nxml-Table_2-Gene; biol-2025-1140.nxml-Table_3-Gene

Paper: PMC12274967
